Source: Rummagene, which extracts columns of genes from supplementary tables. Genes are given as human symbols even where the study used another organism, and not in the table's order.

Genes (17): FAU HTR1E RPS13 RPS15 RPS16 RPS17 RPS18 RPS19 RPS20 RPS21 RPS23 RPS24 RPS25 RPS26 RPS27 RPS28 RPS29
Column: 41467_2025_61925_MOESM1_ESM.pdf-0-S3

Paper: PMC12271494
